Paper: PMC5111051
Gene lists read by software from the paper's tables and supplementary files (Rummagene). Names were converted to human gene symbols, whatever the organism studied; row order is not kept.

Column: srep37128.nxml--Gene
Caption: the corresponding age-matched wild type mice. Primer sequences and qPCR conditions are described in **Table 1**  Information about sense (forward) and antisense (reverse) oligonucleotide primers, Genebank ID, amplicon size and annealing temperature used for PCR experimentsBGNIL6MCP1RPL19TLR1TLR2TLR3TLR4TLR5TLR6TLR7TLR8TLR9TLR10
Genes (14): IL6, TLR9, TLR8, BGN, RPL19, TLR7, TLR2, TLR1, TLR4, TLR3, TLR10, TLR5, CCL2, TLR6
